Paper: PMC5006166 (part 20 of 26)
Source: Rummagene, which extracts columns of genes from supplementary tables. Genes are given as human symbols even where the study used another organism, and not in the table's order.

Column: srep32404-s2.csv--gene_21
Caption: Supplementary Information
Genes (2449): AAAS, AADAC, ABCA1, ABCA12, ABCA13, ABCA4, ABCA7, ABCB11, ABCB5, ABCC1, ABCC6, ABCC9, ABCF1, ABCF2, ABCG2, ABHD16A, ABHD17C, ABI3BP, ABLIM1, ABLIM3, ABO, ABRAXAS2, ABTB2, ACAD11, ACAN, ACBD6, ACKR1, ACO1, ACOT9, ACOXL, ACSF3, ACSM1, ACSS1, ACTG1, ACTN4, ACVR1, ADA2, ADAD1, ADAM10, ADAM12, ADAM19, ADAM22, ADAM23, ADAM28, ADAM32, ADAMTS12, ADAMTS16, ADAMTS17, ADAMTS18, ADAMTS6, ADAMTS9, ADAMTSL1, ADAMTSL3, ADARB1, ADARB2, ADCY10, ADCY8, ADCY9, ADD2, ADGRD1, ADGRF1, ADGRF5, ADGRG6, ADGRL2, ADGRL3, ADPRS, ADRA1A, ADRA1D, AEBP1, AFAP1, AFF1, AFF3, AFG2B, AGBL3, AGER, AGPAT1, AGTR1, AGTR2, AHCYL2, AHI1, AHRR, AIF1, AIFM2, AIG1, AJAP1, AK5, AK9, AKAP1, AKAP12, AKAP13, AKAP7, AKAP9, AKNA, AKNAD1, AKR1C3, AKR1C8, ALCAM, ALDH18A1, ALDH1A2, ALDH1L1, ALDH2, ALDH9A1, ALG14, ALG6, ALG8, ALK, ALOX15, ALPK1, ALPL, ALX4, ANGPT1, ANGPTL4, ANK1, ANK2, ANK3, ANKLE1, ANKRD11, ANKRD12, ANKRD17, ANKRD22, ANKRD26, ANKRD44, ANKRD6, ANKS1A, ANKS1B, ANO2, ANO3, ANO4, ANPEP, ANXA4, ANXA5, ANXA6, ANXA9, AOAH, AOX1, AP1G1, APBB1IP, APCDD1, APEH, APLP2, APOBEC3H, APOBEC4, APOC1, APOLD1, APOM, APTX, ARAP2, ARG1, ARHGAP10, ARHGAP11B, ARHGAP15, ARHGAP20, ARHGAP24, ARHGAP26, ARHGAP31, ARHGAP35, ARHGEF10, ARHGEF18, ARHGEF28, ARID1B, ARID3A, ARK2C, ARL15, ARMC9, ARMH4, ARVCF, ASAP1, ASPA, ASPH, ASTN1, ASTN2, ASXL3, ATE1, ATF6, ATF6B, ATF7, ATG5, ATL1, ATM, ATOH7, ATP10A, ATP10B, ATP11A, ATP13A4, ATP2B4, ATP2C2, ATP6V0A4, ATP6V1B1, ATP6V1C2, ATP8A1, ATP8B1, ATP9A, ATRNL1, ATXN1, ATXN2, ATXN2L, AUH, AVEN, AVL9, AXIN1, B3GAT2, BABAM1, BACE2, BACH1, BACH2, BAG6, BAIAP2, BAIAP2L1, BANK1, BANP, BARX1, BARX2, BAZ1A, BAZ1B, BAZ2B, BBOX1, BBS5, BBS9, BCAP29, BCAR1, BCAS1, BCAS3, BCAT1, BCHE, BCL11A, BCL11B, BCL2, BCO2, BCR, BDNF, BEAN1, BEND5, BEND7, BFSP2, BID, BIN2, BIVM, BLK, BLM, BLMH, BLTP1, BMAL1, BMAL2, BMP6, BMPER, BNC2, BORCS7, BORCS8, BPIFA1, BPIFA3, BPIFC, BRAP, BRD2, BRINP2, BRINP3, BRIP1, BSG, BSN, BTRC, C12orf42, C12orf56, C12orf75, C14orf132, C14orf39, C17orf78, C1QTNF7, C1orf159, C1orf174, C2, C22orf31, C2CD2, C6orf15, C6orf47, C7, C8B, C8orf34, CA10, CAB39L, CABS1, CACNA1A, CACNA1C, CACNA2D1, CACNA2D2, CACNA2D3, CACNA2D4, CACNB1, CACNB2, CACNB4, CADM1, CADM2, CADM3, CADPS, CADPS2, CALD1, CALHM4, CALN1, CAMK1G, CAMK2B, CAMK2D, CAMK4, CAMKK1, CAMKMT, CAMSAP1, CAMSAP2, CAMTA1, CANX, CAPN14, CAPN2, CAPN7, CAPSL, CARD9, CARMIL1, CASP8, CASP8AP2, CASQ2, CAST, CASZ1, CATSPER3, CAV2, CBX7, CCDC146, CCDC148, CCDC170, CCDC3, CCDC33, CCDC38, CCDC62, CCDC63, CCDC68, CCDC81, CCDC83, CCDC91, CCHCR1, CCM2, CCND1, CCNJL, CCNY, CCR2, CCSER1, CCT2, CD160, CD163, CD163L1, CD200, CD226, CD247, CD276, CD2AP, CD3E, CD44, CD53, CD55, CD6, CD80, CDC37, CDC42, CDC42BPA, CDC42BPB, CDC42BPG, CDC42SE1, CDCA7L, CDCP1, CDH10, CDH12, CDH13, CDH15, CDH2, CDH23, CDH26, CDH4, CDH5, CDH6, CDH8, CDH9, CDK10, CDK12, CDK14, CDK5RAP1, CDK5RAP2, CDK6, CDK8, CDKN2A, CDKN2B, CDSN, CDYL, CEACAM20, CELA1, CELF2, CELSR1, CEMIP, CEMIP2, CENPP, CENPQ, CEP112, CEP152, CEP57L1, CEP89, CEP95, CERS6, CES1, CES5A, CETP, CFAP43, CFAP47, CFAP58, CFAP69, CFAP77, CFB, CFDP1, CFH, CFHR3, CFTR, CHD6, CHEK2, CHMP4C, CHN1, CHN2, CHRM2, CHRM3, CHRM5, CHRNA1, CHRNA3, CHRNA5, CHRNA6, CHRNG, CHST15, CHST3, CIITA, CILK1, CILP2, CISD1, CKAP5, CKM, CLCA1, CLCN6, CLDN14, CLDN2, CLEC4M, CLINT1, CLPTM1L, CLSTN2, CLTCL1, CLU, CLYBL, CMIP, CMTM7, CMTM8, CNDP2, CNGB3, CNOT1, CNOT2, CNST, CNTN1, CNTN5, CNTN6, CNTNAP4, CNTNAP5, CNTRL, COA8, COG3, COG5, COL11A1, COL11A2, COL12A1, COL13A1, COL14A1, COL18A1, COL19A1, COL1A2, COL22A1, COL25A1, COL26A1, COL28A1, COL2A1, COL4A1, COL4A2, COL4A3, COL4A4, COL5A1, COL8A2, COL9A3, COMMD1, CORIN, CORO7, COTL1, COX7B2, CPAMD8, CPB1, CPEB4, CPLX2, CPM, CPN1, CPN2, CPNE4, CPNE7, CPNE9, CPQ, CPS1, CPT1A, CPVL, CR1, CRACR2A, CRADD, CRB1, CREB5, CREBL2, CRHR1, CRMP1, CRNKL1, CRP, CRTC1, CRX, CRYAA, CRYL1, CSGALNACT1, CSMD2, CSMD3, CSNK2A1, CSNK2A2, CSRP1, CST2, CSTA, CT83, CTDSPL, CTIF, CTLA4, CTNNA2, CTNNA3, CTNND2, CTSH, CUL9, CUX1, CWH43, CXADR, CYB5A, CYP1B1, CYP27C1, CYP2C8, CYP4F8, CYP7B1, CYRIB, CYTH1, DAAM1, DAB1, DAB2, DACH1, DAGLA, DAP, DAPK1, DBN1, DBNDD1, DBNL, DCAKD, DCBLD1, DCC, DCDC1, DCDC2, DCHS2, DCLK1, DCLK3, DCP1B, DCST1, DCSTAMP, DCT, DCUN1D5, DDR1, DDX31, DEF8, DEFB125, DENND10, DENND1A, DENND1B, DENND2A, DENND3, DENND4A, DENND4B, DERA, DEUP1, DGKH, DGKQ, DHODH, DHRS3, DHX16, DIDO1, DIO1, DIP2C, DKK2, DKK3, DLC1, DLGAP1, DMD, DMPK, DNAAF10, DNAH10, DNAH11, DNAH3, DNAH6, DNAH8, DNAH9, DNAJC6, DNASE2B, DNER, DNM3, DNMT3B, DNTTIP1, DOCK1, DOCK2, DOCK3, DOCK4, DOCK5, DOCK8, DOK6, DOT1L, DPEP1, DPF3, DPH2, DPP10, DPP8, DPY30, DPYD, DPYSL2, DRAM1, DRC4, DRD2, DROSHA, DSCAML1, DSE, DSTYK, DTHD1, DTNB, DTWD2, DTX4, DUS4L, DUSP14, DUSP16, DUXA, DYNC1I1, DYNC2H1, DYSF, DZANK1, E2F1, E2F3, EBF4, ECI2, ECM2, EED, EEPD1, EFCAB11, EFCAB14, EFCAB6, EFEMP1, EFHC2, EGFLAM, EHMT1, EHMT2, EIF2B3, EIF2S1, EIF3A, EIF3F, EIF3K, EIF3L, EIF4G1, ELAVL4, ELF1, ELL, ELMO1, ELP1, EMC8, EMILIN2, EML2, ENAH, ENPEP, EPHA5, EPHX1, EPO, EPSTI1, ERAP2, ERBB3, ERBB4, ERC2, ERCC4, ERG, ERGIC1, ERICH1, ERICH3, ERN2, ERO1A, ERO1B, ESPL1, ESR1, ESRRG, ETAA1, ETS1, ETV6, EVA1C, EXOC1, EXOC4, EXOSC2, EXT1, EYA1, EYA2, EYA4, EYS, F13A1, F2, FA2H, FADS1, FAM110B, FAM124B, FAM133A, FAM135B, FAM13A, FAM149A, FAM171A1, FAM184B, FAM217A, FAM227B, FAM234A, FAM3C, FAM53B, FANCA, FARP1, FARS2, FARSA, FASTKD2, FAT1, FAT3, FBLIM1, FBLN1, FBN2, FBXL17, FBXL20, FBXL7, FBXO11, FBXO15, FBXO21, FBXO38, FBXO42, FBXW11, FCER1A, FCGR2A, FDFT1, FECH, FEN1, FER, FERRY3, FGD5, FGD6, FGF10, FGF12, FGF14, FGF7, FGG, FGGY, FHIT, FHOD3, FKBP6, FKTN, FLACC1, FLNB, FLOT1, FLT1, FMN1, FMN2, FMNL2, FN1, FNBP1L, FNDC3B, FNDC8, FOCAD, FOLR1, FOXE1, FOXN3, FOXP1, FOXP2, FRA10AC1, FREM1, FREM2, FRMD3, FRMD4A, FRMD6, FRMD7, FRMPD4, FRY, FSTL4, FTO, FUBP3, FUT2, FUT7, FXN, FXYD1, FXYD3, G6PD, GABBR1, GABBR2, GABRB1, GABRB2, GABRB3, GABRG3, GABRP, GADL1, GAL, GALNT13, GALNT14, GALNT17, GALNT18, GALNT3, GALNT5, GALNTL5, GALNTL6, GALP, GAP43, GAREM1, GARIN2, GAS7, GATA3, GATAD2A, GATAD2B, GBE1, GCKR, GDF5, GEMIN7, GET1, GFAP, GFM1, GFOD1, GFRA1, GGT1, GIGYF1, GJB2, GK, GLI2, GLI3, GLIPR2, GLIS2, GLIS3, GLT1D1, GLT8D1, GLT8D2, GMDS, GNA12, GNA14, GNA15, GNAI1, GNAO1, GNAS, GNG2, GNG4, GNG7, GNL3, GNPTAB, GOLGA1, GOLGA3, GOLGA8H, GOLGB1, GOLM1, GP1BA, GP6, GPA33, GPANK1, GPC5, GPC6, GPM6A, GPR137C, GPR149, GPR158, GPR160, GPR176, GPR183, GPR19, GPR35, GPR37, GPR65, GRAMD1B, GRB10, GREB1, GREM2, GRIA4, GRID1, GRID2, GRIK1, GRIK4, GRIN2A, GRIN2B, GRIN3A, GRIP1, GRK4, GRK5, GRK6, GRM1, GRM5, GRM7, GRM8, GRXCR1, GSAP, GSDMA, GSDMB, GSDME, GSG1, GSG1L, GSTA4, GSTM1, GTF2F1, GTF2H1, GTF2H4, GUCY1A1, GUCY1A2, GYPC, HAL, HAO1, HAPLN1, HAUS1, HBA1, HBB, HBG1, HBZ, HCFC2, HDAC4, HDAC5, HDAC7, HDAC9, HECW1, HEPHL1, HERC2, HFE, HHLA2, HIBADH, HIC2, HIF1AN, HINT3, HIP1, HIRA, HIVEP1, HIVEP3, HK2, HLA-B, HLA-C, HLA-DOB, HLA-DPA1, HLA-DPB1, HLA-DQA1, HLA-DQA2, HLA-DQB1, HLA-DRA, HLA-DRB1, HLTF, HMCN1, HMCN2, HNF1A, HNF4G, HORMAD2, HOXC4, HPR, HPSE, HPSE2, HS3ST3A1, HS3ST4, HS6ST3, HSD11B1, HSD17B12, HSD17B14, HSDL2, HSF2, HSP90AA1, HSPA14, HSPA1B, HSPA1L, HSPB8, HSPE1-MOB4, HTR1E, HTR4, HTR7, HTT, HUNK, HYCC1, HYDIN, HYKK, IBSP, ICA1, ICAM1, ICAM3, ICAM5, IDUA, IFIT1B, IFNGR1, IFNL3, IFNLR1, IFRD1, IFT74, IGF2BP1, IGF2R, IGLL1, IGSF21, IKZF3, IL10, IL10RB, IL12B, IL12RB2, IL13, IL17F, IL17RA, IL17RC, IL17RD, IL17REL, IL18, IL18R1, IL1RAP, IL21R, IL23R, IL26, IL2RA, IL2RB, IL33, IL33R, IL38, IL40, IL5RA, IL6R, IL7R, ILDR1, ILF2, ILF3, IMMP2L, IMPG2, INAVA, INO80, INPP5A, INPP5B, INSIG2, INTS11, INTS13, INTS2, IP6K3, IPCEF1, IPMK, IPO11, IPO8, IQGAP2, IQSEC1, IRAG1, IRAG2, IRAK3, IRAK4, IRF4, IRF5, IRS1, ISG20, ISM1, ITCH, ITFG1, ITGA3, ITGA4, ITGA8, ITGA9, ITGAM, ITGAX, ITGB8, ITIH1, ITIH3, ITIH5, ITPA, ITPK1, ITPKB, ITPR1, ITPR3, ITPRID1, ITPRID2, IVD, IZUMO1, JAG1, JAKMIP1, JAKMIP3, JAML, JARID2, JAZF1, JMJD4, JPH1, JPH3, KANK1, KANSL1L, KAT2B, KAZN, KBTBD12, KCNAB1, KCNAB2, KCND2, KCND3, KCNG2, KCNH1, KCNH8, KCNIP1, KCNJ6, KCNK10, KCNK12, KCNK17, KCNK2, KCNK5, KCNMA1, KCNMB3, KCNN3, KCNQ1, KCNQ5, KCNT2, KCNU1, KCTD10, KCTD16, KDM1A, KDM3A, KDM4C, KHDRBS2, KIAA0040, KIAA0319L, KIAA1217, KIAA1549L, KIAA1671, KIAA1958, KIF13B, KIF16B, KIF20B, KIF26B, KIFC3, KIRREL1, KIRREL3, KIZ, KLF12, KLF5, KLHL22, KLHL29, KLHL32, KLHL33, KLHL7, KPNA5, KRT1, KRT33A, KRT73, KYNU, L3MBTL4, LACTB2, LAMA1, LAMA2, LAMA3, LAMB1, LAMC2, LAMC3, LARGE1, LARGE2, LARP6, LARS2, LBX1, LCOR, LDB2, LDLRAD4, LEKR1, LEMD2, LEPROTL1, LGALS13, LGMN, LHFPL2, LHFPL3, LHFPL5, LHFPL6, LHX6, LIFR, LILRB4, LIMCH1, LIMS1, LIN28A, LIN7C, LINGO2, LIPC, LMNTD1, LMTK1, LNX1, LNX2, LOXHD1, LOXL1, LPCAT1, LPXN, LRBA, LRIG1, LRMDA, LRP1, LRP2, LRP5, LRPAP1, LRRC2, LRRC20, LRRC31, LRRC34, LRRC4C, LRRC7, LRRIQ4, LRRK2, LSM11, LSM4, LSP1, LSS, LST1, LTA, LTA4H, LTBP1, LTC4S, LUC7L, LUZP1, LXN, LY6G6F, LY6K, LYN, LYST, LZTR1, LZTS2, MACF1, MACROD2, MAD1L1, MAGI1, MAGI2, MAGI3, MAGOH, MAK, MAML1, MAML2, MAMLD1, MAOA, MAP2K5, MAP3K13, MAP3K19, MAP3K5, MAP3K7, MAP3K7CL, MAP3K8, MAP4K4, MAPK4, MAPKAP1, MAPT, MARK3, MARK4, MATN2, MBP, MC1R, MCC, MCF2L, MCHR2, MCM3AP, MCM5, MCPH1, MCTP2, MDGA2, ME2, MECOM, MED24, MED27, MEF2C, MEF2D, MEGF11, MEGF9, MEOX2, MERTK, METTL24, METTL2A, MEX3C, MFHAS1, MFN2, MGAT5, MGAT5B, MGST2, MGST3, MIA2, MIA3, MICAL2, MICB, MIIP, MIMS1, MINDY4, MIS18BP1, MITF, MKKS, MKX, MLLT10, MLLT3, MLX, MME, MMP17, MMP2, MMP25, MMS22L, MN1, MNAT1, MOB3B, MOB4, MOGAT1, MORC1, MPP4, MPP7, MPPED2, MPRIP, MRPL37, MRPL4, MRPL43, MRPL47, MRPL48, MRRF, MS4A6A, MSH2, MSH3, MSH5, MSI2, MSRA, MSRB3, MST1, MTAP, MTDH, MTF1, MTG1, MTHFD2L, MTHFS, MTMR3, MTURN, MTUS1, MTUS2, MTX1, MUC16, MUC21, MUC22, MUCL3, MUSK, MVB12A, MVB12B, MVK, MX2, MXI1, MXRA7, MYB, MYEF2, MYH14, MYH6, MYH7B, MYH9, MYL2, MYLK, MYLK4, MYNN, MYO15A, MYO16, MYO18B, MYO19, MYO1D, MYO3B, MYO5A, MYO5B, MYOF, MYOM2, MYPN, MYRIP, MYT1, NAA25, NAA60, NAALADL2, NACA2, NACC2, NALCN, NALF1, NAP1L4, NAT8, NAV3, NBAS, NBEA, NCAM1, NCAM2, NCAPH2, NCKAP5, NCOA1, NCOA6, NCOA7, NCOR2, NCR3, NDC80, NDFIP1, NDST1, NDST4, NDUFA13, NDUFB10, NDUFB6, NDUFB9, NEDD4, NEDD4L, NEDD9, NEGR1, NELFE, NELL2, NETO1, NF1, NFASC, NFIB, NFIC, NFKB1, NFKBIL1, NFRKB, NGF, NHS, NIBAN1, NID1, NIN, NIPA1, NIPAL4, NIPBL, NKAIN2, NKAIN3, NKX2-3, NKX2-6, NLGN1, NLGN4X, NLRC4, NLRC5, NLRP1, NLRP11, NLRP13, NLRP4, NLRP9, NOC3L, NOD2, NOL4, NOL8, NOTCH4, NOX4, NPAS2, NPAS3, NPLOC4, NPRL3, NPSR1, NR3C2, NR5A2, NRG1, NRG3, NRG4, NRIP1, NRP1, NRP2, NRXN2, NSD1, NSF, NSRP1, NT5DC1, NTM, NTMT1, NTN1, NTNG1, NTNG2, NTRK2, NTRK3, NUDCD1, NUDT17, NUDT8, NUFIP1, NUGGC, NUP205, NUP210, NUP35, NUP37, NUP58, NUP62, NVL, NWD2, NXPE1, NXPE4, NXPH1, NXPH2, OARD1, OAS3, OBP2A, OCA2, OLA1, OLFM3, ONECUT3, OPCML, OPRM1, OPTN, OR10J1, OR12D3, OR2L13, OR51B2, OR51B5, OR51B6, OR51E2, OR51F1, OR51I1, OR52I2, OR8A1, OR9Q1, OSBP2, OSBPL10, OSBPL1A, OSBPL2, OSBPL3, OSBPL5, OSBPL8, OSGIN1, OSM, OSMR, OSTM1, OTOG, OTOGL, OTUD3, OTUD7A, OXR1, P2RX7, P2RY12, P2RY2, P3H2, PAAF1, PAG1, PALD1, PALM2AKAP2, PALS1, PANK1, PANX1, PAPPA, PAPSS1, PARD3, PARD3B, PARP1, PARVA, PATJ, PAX5, PAX8, PAX9, PBX1, PBX2, PC, PCCA, PCDH11X, PCDH7, PCDH9, PCIF1, PCM1, PCMTD1, PCNP, PCNT, PCSK2, PCSK5, PCSK6, PDE10A, PDE11A, PDE1A, PDE1C, PDE3A, PDE4A, PDE4B, PDE4D, PDE6C, PDE6D, PDE7A, PDE7B, PDE8A, PDE8B, PDGFD, PDGFRL, PDILT, PDSS1, PDZRN3, PEBP4, PELI2, PEPD, PEX14, PEX5L, PFKP, PGBD1, PGLYRP3, PGR, PHACTR1, PHACTR3, PHEX, PHF2, PHF20, PHRF1, PIAS2, PIGU, PIK3AP1, PIK3CB, PIK3CG, PIK3IP1, PIP5K1B, PITPNC1, PITRM1, PIWIL4, PKD2, PKD2L1, PKHD1, PKIA, PKNOX2, PLA2G3, PLA2G4A, PLA2G4C, PLA2G6, PLAGL1, PLB1, PLCB1, PLCE1, PLCG2, PLCL1, PLCL2, PLCXD3, PLEKHD1, PLEKHG1, PLEKHM3, PLK3, PLOD1, PLPP3, PLPPR1, PLS1, PLS3, PLXDC2, PLXNA2, PLXNA4, PML, PNKD, PNO1, PNPLA3, PNPLA5, PNPLA6, POC1B, PODN, POLE, POLI, POLQ, POLR1D, POLR1H, POLR3C, POP4, POPDC1, POU2AF1, POU2F1, POU5F1, PPA2, PPAN, PPARA, PPARD, PPARGC1A, PPAT, PPCDC, PPFIBP1, PPFIBP2, PPHLN1, PPM1H, PPP1R12B, PPP1R18, PPP1R9B, PPP2R1B, PPP2R2B, PPP4R3A, PPP6R3, PPT1, PPT2, PRAMEF12, PRB2, PRDM10, PRDM11, PRDM14, PRDM15, PRDM16, PRDM7, PREX1, PREX2, PRICKLE2, PRIM2, PRKAA1, PRKAG2, PRKAR2B, PRKCA, PRKCB, PRKCE, PRKCH, PRKCQ, PRKG1, PRKN, PRL, PRMT1, PRMT8, PRNP, PROM1, PRPF18, PRR16, PRR5, PRR5L, PRRC2A, PRUNE1, PSCA, PSMA4, PSMB4, PSMD3, PSORS1C2, PTBP3, PTCH2, PTCHD1, PTGES, PTGFR, PTGIR, PTGS2, PTHLH, PTK7, PTPA, PTPDC1, PTPN14, PTPN21, PTPN9, PTPRC, PTPRD, PTPRE, PTPRJ, PTPRK, PTPRM, PTPRR, PTPRS, PTPRT, PUM1, PUS10, PVALEF, PXDNL, PXK, PXMP4, PYGL, PYROXD2, QSER1, QTGAL, R3HDM1, RAB10, RAB14, RAB20, RAB3C, RAB3GAP1, RAB40C, RAB4B, RAB5A, RABGAP1L, RAD1, RAD21, RAD51B, RAI14, RALY, RAMP1, RANBP1, RANBP3L, RAP1GAP2, RAPGEF1, RARS1, RASAL2, RASGEF1C, RASGRF1, RASGRF2, RASGRP3, RASL10B, RASSF5, RAVER1, RBFOX1, RBFOX2, RBL2, RBM26, RBMS3, RBP1, RCAN2, RCL1, RCVRN, RDH5, RECQL, RELA, RELN, REPS2, RERG, RFC2, RFT1, RFTN1, RFX2, RFX3, RGMA, RGS12, RGS14, RGS5, RGS6, RGS7, RHBDL1, RHD, RHOG, RHPN2, RIC8B, RIIAD1, RIMBP2, RIMS1, RIN3, RIPK4, RIT1, RMDN2, RNF144B, RNF149, RNF150, RNF181, RNF182, RNF212, RNF220, RNF39, RNF43, RNF5, RNF7, RNGTT, RNLS, ROBO1, ROBO2, ROPN1, ROR1, ROR2, RORB, RPA3, RPE65, RPGRIP1L, RPRD2, RPS11, RPS6KA2, RPS6KA5, RPTOR, RRBP1, RRM1, RSBN1, RSPH1, RSPH14, RSPH4A, RSPO2, RSRP1, RSU1, RTEL1, RTP3, RUBCN, RUNDC3B, RUNX1, RUNX1T1, RUNX2, RWDD1, RXFP2, RYR2, RYR3, S1PR2, SAFB2, SAMD12, SAMD4A, SAMD9, SAMD9L, SAMM50, SAR1A, SASH1, SATB1, SATB2, SAXO1, SBF1, SBF2, SCAND3, SCAPER, SCCPDH, SCD5, SCFD2, SCG3, SCGB1A1, SCHIP1, SCLT1, SCML4, SCN1A, SCN2B, SCN3A, SCN7A, SCN8A, SCTR, SCUBE1, SDF2L1, SDK1, SDK2, SEC13, SEC16B, SEC23A, SEL1L3, SELENOW, SEMA3A, SEMA3C, SEMA3E, SEMA4G, SEMA5A, SEMA6B, SEMA7A, SENP6, SERAC1, SERINC5, SERPINA1, SERPINB5, SERPINE2, SERPINE3, SERPING1, SETBP1, SEZ6, SEZ6L2, SF3B1, SFMBT1, SFSWAP, SFTA2, SFTPD, SGCD, SGCZ, SGIP1, SGK1, SGMS1, SGPL1, SGSH, SGSM1, SH2B3, SH3BP5, SH3GL2, SH3RF1, SH3TC1, SHANK2, SHC4, SHISA6, SHISA9, SHKBP1, SHQ1, SHROOM3, SIGIRR, SIM1, SIPA1L1, SIRPA, SIRT4, SIX6, SKAP1, SKIC2, SLAIN2, SLC10A7, SLC12A8, SLC12A9, SLC13A3, SLC14A1, SLC14A2, SLC15A4, SLC17A3, SLC17A5, SLC17A8, SLC19A3, SLC1A2, SLC1A3, SLC22A1, SLC22A12, SLC22A2, SLC22A3, SLC24A2, SLC24A3, SLC24A5, SLC25A37, SLC25A43, SLC26A3, SLC26A5, SLC26A9, SLC28A1, SLC28A3, SLC29A3, SLC2A13, SLC2A9, SLC30A6, SLC30A8, SLC34A1, SLC35D2, SLC35F1, SLC35F3, SLC35F4, SLC36A4, SLC38A7, SLC39A1, SLC39A11, SLC39A8, SLC45A2, SLC47A1, SLC4A4, SLC4A5, SLC5A12, SLC67A1, SLC6A13, SLC6A17, SLC6A20, SLC6A3, SLC6A5, SLC7A8, SLC7A9, SLC8A1, SLC8A3, SLC9A1, SLC9A4, SLC9A9, SLCO5A1, SLF2, SLIT1, SLIT2, SLIT3, SLX4, SMAD3, SMARCA2, SMG6, SMIM8, SMOC1, SMOC2, SMTN, SMU1, SMURF2, SMYD2, SMYD3, SNAP47, SNCA, SND1, SNRNP48, SNRPC, SNRPD3, SNTA1, SNTB1, SNTG1, SNX13, SNX29, SNX6, SNX9, SOAT1, SORBS2, SORCS1, SORCS2, SORCS3, SORL1, SOX17, SOX5, SOX6, SP1, SP100, SPAG16, SPARCL1, SPAST, SPATA2L, SPATA31E1, SPATA33, SPATA6L, SPATS2L, SPEF2, SPEN, SPHKAP, SPIDR, SPINK8, SPINT1, SPIRE1, SPOCK3, SPON1, SPRED3, SPSB1, SPSB4, SPTA1, SPTBN4, SPTBN5, SQOR, SRBD1, SRFBP1, SRGAP1, SRP72, SRPK1, SRRM4, ST18, ST6GALNAC3, ST8SIA6, STAMBPL1, STARD13, STARD3NL, STAT3, STAT4, STAT5B, STIM1, STIMATE-MUSTN1, STK10, STK11, STK24, STK26, STK3, STK32B, STK32C, STK36, STK38L, STK40, STON2, STOX1, STOX2, STPG2, STXBP4, STXBP5, SUGCT, SULF2, SULT1B1, SULT2B1, SULT4A1, SUMF2, SUN5, SURF4, SUSD4, SUSD5, SUV39H2, SV2B, SV2C, SVEP1, SVIL, SYCE3, SYNDIG1, SYNE1, SYNJ2BP, SYNPO, SYT1, SYT14, SYT17, SYT9, TACC1, TACC2, TACC3, TAF15, TAF1B, TAF3, TAF4, TAFA1, TAFA2, TAFA5, TANC2, TAP1, TAP2, TBC1D1, TBC1D21, TBC1D22A, TBC1D26, TBC1D2B, TBC1D31, TBC1D5, TBC1D9, TBCA, TBCEL, TBCK, TBX10, TBX2, TBX21, TBXAS1, TCERG1, TCF19, TCF25, TCF3, TCF7L1, TCF7L2, TCP11, TDO2, TECPR1, TECRL, TECTB, TEKTL1, TENM1, TENM2, TENM4, TERT, TESK2, TESMIN, TESPA1, TET2, TEX12, TEX36, TFAP2B, TFAP2D, TFB1M, TFDP2, TFF1, TFR2, TFRC, TGFB1, TGFBR2, THADA, THBD, THPO, THRB, THSD4, THSD7A, THSD7B, TIAM1, TIAM2, TICRR, TIMM21, TIMM23, TIMP2, TIMP3, TIPARP, TIRAP, TJAP1, TJP2, TLE4, TLL1, TLR1, TLR10, TM7SF2, TM7SF3, TM9SF4, TMC1, TMC2, TMCO1, TMEM108, TMEM132B, TMEM132C, TMEM132D, TMEM183A, TMEM201, TMEM213, TMEM233, TMEM248, TMEM258, TMEM263, TMEM39A, TMEM51, TMEM79, TMEM87A, TMPO, TMPRSS15, TMPRSS4, TMPRSS6, TMTC1, TMTC2, TNFAIP3, TNFRSF11A, TNFRSF11B, TNFRSF13B, TNFRSF19, TNFSF11, TNFSF15, TNIK, TNIP1, TNKS, TNNT2, TNNT3, TNPO3, TNR, TNRC6B, TNS1, TOGARAM1, TOMM40, TOP3B, TOPAZ1, TOX2, TP63, TP73, TPM4, TPO, TRAM2, TRAPPC11, TRAPPC3, TRAPPC9, TRDMT1, TRDN, TREM1, TRIM10, TRIM15, TRIM31, TRIM33, TRIM39, TRIM41, TRIM46, TRMT2A, TRMT9B, TRPM3, TRPM8, TRPS1, TRRAP, TSBP1, TSLIG3B, TSPAN11, TSPAN14, TSPAN15, TSPAN18, TSPAN9, TSPEAR, TSPYL5, TSSK6, TTC3, TTC6, TTC7A, TTC7B, TTL, TTLL11, TTLL6, TUBD1, TUBGCP3, TUSC3, TXNRD2, TYK2, TYMP, TYRO3, UBA6, UBASH3B, UBE2D2, UBE2E2, UBE2J1, UBE2L3, UBE2Q2, UBE2V1, UBE3C, UBLCP1, UBQLNL, UBR7, UBXN10, UBXN11, UBXN4, UCK2, UFSP1, UGGT2, UGT1A10, UGT2B7, UGT3A2, UHRF1, UMOD, UMODL1, UNC5C, UNC5D, UNCX, UPB1, UQCC1, UQCC2, URI1, UROC1, USF3, USH2A, USP14, USP22, USP3, USP40, USP43, USP47, USP53, USP8, UST, UTP25, UTRN, VANGL1, VARS2, VASH2, VAV1, VAX2, VEZT, VIT, VLDLR, VOPP1, VPS13B, VPS37A, VRK3, VSTM1, VSTM2A, VSTM4, VTI1A, VWA3B, VWA8, VWF, WAPL, WASL, WDFY3, WDFY4, WDPCP, WDR12, WDR20, WDR25, WDR33, WDR37, WDR72, WDR82, WIPF1, WIPF2, WIPF3, WNK2, WNT3A, WNT4, WRN, WSCD2, WWC1, WWOX, WWP2, WWTR1, XIRP2, XKR4, XKR6, XKR9, XPO7, XRN1, XYLT1, YBX3, YES1, YRDC, ZAN, ZBP1, ZBTB20, ZBTB38, ZBTB46, ZBTB7C, ZC3H3, ZC3H7A, ZC3HAV1, ZDHHC19, ZDHHC2, ZDHHC6, ZFAT, ZFHX3, ZFP90, ZFP91, ZFPM2, ZFYVE28, ZGPAT, ZHX2, ZKSCAN3, ZMAT4, ZMIZ1, ZMYND11, ZNF112, ZNF165, ZNF207, ZNF229, ZNF276, ZNF282, ZNF300, ZNF311, ZNF318, ZNF365, ZNF366, ZNF385B, ZNF385D, ZNF395, ZNF396, ZNF407, ZNF415, ZNF423, ZNF468, ZNF488, ZNF516, ZNF521, ZNF555, ZNF607, ZNF608, ZNF638, ZNF652, ZNF697, ZNF71, ZNF784, ZNF789, ZNF804B, ZNF81, ZNF827, ZNF83, ZNF831, ZSCAN12, ZSCAN26, ZSWIM3, ZWINT
